Gene lists read by software from the paper's tables and supplementary files (Rummagene). Names were converted to human gene symbols, whatever the organism studied; row order is not kept.

Genes (78): ALS2, ATP11B, B3GNT5, CATSPERB, CD300A, CLEC4D, CMYA5, DR1, DSC1, DYRK3, ELF5, ELOVL5, FADS2, FAR1, FBXO11, FOXD4L5, GLB1L, GPR141, HAO2, HOMER1, HSD17B13, IFI16, IL12RB1, IL17D, IL17F, IL26, IL34, IL36A, IL36B, IL36R, IL38, IRF6, KBTBD3, KDF1, LMBRD1, MAN1A2, MAP3K14, METAP1D, MRO, NCSTN, NEK7, NPIPB12, NPIPB13, NPIPB5, NUDT22, PGP, PLEKHA5, POGLUT1, POU2AF1, PPIL2, PPP2R2C, PSENEN, PSTPIP1, PTPN7, RAB14, RAB31, RBM27, RGPD3, RPRD1A, RTN3, SACK1D, SCNN1B, SEMA6D, SNIP1, SPRYD7, SRD5A1, SYNE1, SYNE2, TIMM29, TMEM135, TMEM141, TMEM41A, TP53RK, TRPT1, TUSC1, XPO4, ZNF594, ZNF804B
Column: 12672_2025_2075_MOESM2_ESM.xls-Table_S3-Table_S3_Details_for_intersection_of_diseases_related_genes_HS_Hidradenitis_suppurativa_PAC_Pancreatic_cancer

Genes (87): ACE2, AHR, AMACR, AR, BCL2, BCL6, BZW1, CAMP, CCL2, CD38, CD5, CD79A, CDH1, CRK, CRP, CSF3, CTNND1, CYP1A1, DGCR8, DNMT3B, DROSHA, DSC2, DSG1, DSG2, DSG3, EGFR, FERMT3, FGF1, GHRL, GJB2, GJB6, GKAP1, GTPBP4, HIF1A, HYOU1, IFNA2, IFNG, IKBKB, IL12B, IL17A, IL1A, IL1B, IL1RN, IL22, IL23A, IL2RA, KLK3, KRT1, KRT10, KRT14, KRT17, KRT19, KRT5, KRT7, KRT8, LCN2, LTA, MEFV, MME, MMP2, MMP8, MMP9, MTOR, NLRP3, NOD2, OCLN, PIP, POFUT1, PRPS2, PSEN1, PSEN2, RBP4, ROBO1, S100A7, S100A8, S100A9, SHH, STAT1, STING1, SULF1, SYK, TLR2, TLR4, TNF, TNFSF13B, UPP1, ZC3H12A
Column: 12672_2025_2075_MOESM2_ESM.xls-Table_S3-Unnamed_2

Paper: PMC11904070
